Paper: PMC8879661
Gene lists read by software from the paper's tables and supplementary files (Rummagene). Names were converted to human gene symbols, whatever the organism studied; row order is not kept.

Column: pharmaceutics-14-00335.nxml--The_Composition_of_SLM_Dispersions; pharmaceutics-14-00335.nxml--Formulation
Caption: within the declared range of 100 ± 5%. The determined EE% and DL% values (**Table 4**)  Entrapment efficiency (EE) and drug loading (DL) of tested SLM dispersions before and after thermal sterilization (means ± SD; n = 2–5)EEF1F2F3F4F5F6F7F8F9F10F11F12F13F14F15
Genes (10): ATP5PF, F10, F11, F12, F2, F3, F5, F7, F8, F9
